Paper: PMC9845784
Gene lists read by software from the paper's tables and supplementary files (Rummagene). Names were converted to human gene symbols, whatever the organism studied; row order is not kept.

Column: Table2.XLSX-Sheet1-Unnamed_6
Caption: Click here for additional data file
Genes (456): VIT CACNG4 VCPIP1 LRRC37A3 PHF20L1 ADAMTS1 UBR5 LRRC37A2 ELOC RGS6 ITPR1 SCN4B SFRP4 HMCN1 GNAO1 KIF27 WDR17 PDGFA LRP12 TNS3 ACSS3 ATP8B1 GCNT1 NEK11 DPYSL5 BMP6 CLEC12B C8orf88 CFI FHDC1 CHSY3 APOBEC3G ARL14EPL PRRX1 PUF60 KCNK2 PLCB1 LDB2 PCDHB13 SLC16A1 LACTB2 RGS17 SNAP25 DTL ATP6V1C1 DPP4 DBNDD1 KDM3A ZC2HC1A KAT2B CYB5R2 RNASEL F3 MEST SLC2A3 AKAP12 PODXL PNRC1 IRAK2 TBL1XR1 PTX3 ABCA6 SSPN FN1 GAP43 DLX1 MAGEA3 NCAM1 PPFIBP1 YPEL2 OTUD6B LAPTM4B MIPOL1 TRAM1 TCP11L2 SPACA7 PRXL2A CPNE3 POP1 ETV1 BNIP3L TMEM64 ZZZ3 DIO2 TPCN1 PLSCR4 RCAN2 PLN PKIA DCLK1 ZFHX4 SAT1 HTR7 SMAD6 FLOT1 MAGI2 TAS2R14 RNF144A PLAAT4 SDC3 PIERCE2 NAIP TSPAN9 LGR5 COX4I2 MCM5 RPL7 CCNG2 TAPBPL DCT SLC16A9 TP53INP1 MAF1 DMKN GEM GAS7 PRKAR1A SOD2 MARVELD1 GPC4 ATG16L1 C10orf90 TET3 GALNT10 MCM6 TXNIP RMDN1 PLEKHH1 ACP6 CREBRF ANKRD28 H4C3 MRPS28 FHL1 SLCO5A1 KNOP1 IMPA1 ABCD3 KDELR3 CP TIMP3 CASK ZNF142 RFX3 SPAG1 ERICH3 ATPSCKMT SLIT2 COL6A1 IDNK CSMD2 KCNS3 NLGN4X SPECC1 WWP1 CCN1 ATP2B1 BTD KRT80 ID3 NEK10 PPFIA4 LRRC17 INTS8 FZD6 CRIP2 PMP22 JAG1 SIGLEC6 EYA2 ZFAND1 COL6A2 GUCY1A2 KIF26B JPH1 NIPAL2 ZNF646 CDK10 CHST9 ZNF404 HTR1D DAB2 PRKAA2 PDE1C LIF CPA4 MATN2 CHST15 C5orf46 TNFRSF21 LRCH2 FAM161A RPL26L1 LRRC8C MLXIP PSD3 TOP1MT OR8B3 CNTNAP3 MPHOSPH6 TLR4 ALCAM NRP1 COLGALT2 SORCS2 RCAN1 SPOCK1 HAS2 TFPI COL6A3 MAPK10 GUCY1B1 ADAMTS15 TMEM200A DNMT3A E2F1 CYLC1 STAU2 CD70 GBP4 SCRG1 CD274 PTPRO RRM2B KLHL24 SLC38A11 UQCRB SHC4 CPVL TMTC2 CHRAC1 TPBG CCDC144A SEMA5A KCNMA1 NTN1 FAP TGM2 NRN1 HES1 ENPP1 TSHZ3 PICK1 FOXO1 COL5A1 PRRG4 PGM5 S100B MET PDGFB PLOD1 PLEC GPM6B ANKRD1 SUMF1 CDKN1A ARHGEF1 C1orf94 ETS2 NTRK3 SYT1 TBC1D30 GRIA3 HAS3 SHROOM3 ZNF469 ADAM22 PCP4 LPAR1 TTLL12 ROPN1B PGM2L1 CNIH3 DDIT4 DPY19L4 CD55 INAFM1 PIM1 SOBP GINS2 NBN UBE2W HDIP1 SRGN CNKSR2 RGS9 ZNF623 IAH1 ITGA9 BLM SLC33A2 DNAAF11 PTPRZ1 RNF144B SPATS2L AGO2 LPXN EDA2R CTNND2 SH3PXD2A ANKS1B CSAG1 LYNX1 VIRMA NME5 GAB1 KRT81 BASP1 ZNF730 MTERF3 TGFBI DLX5 GPATCH11 GFUS CLDN1 DLG4 PAWR SELENOI CCND3 AMDHD2 MX1 ZFP3 VPS8 IL7 LINGO2 CYC1 TRPS1 KIR2DL4 YPEL3 LMBR1 BAMBI ANGPT1 MRC2 KCNIP4 CDKAL1 ORC6 MMP15 PLCB4 UBE2E2 PRDM1 CLEC7A SNX16 ZBTB10 OXR1 CTNNA2 INPP1 PTK2 TMTC1 PRR3 NOL6 IER3 S100A2 STAP2 SLC25A32 BMERB1 GASK1B ITGA2 ADAMTS12 MMP16 DDR2 IL15 LOXL4 ARRDC3 IL13RA2 CHST11 PTDSS1 ADAMTSL1 MOCS1 SCG2 EGLN3 SYT12 DDO BDNF LRRC4C COL12A1 EBF1 PGBD5 FLRT2 PDE4A CBLB FBLN1 MAP1A CMBL SLAIN1 TPD52 ZNF718 TNFSF4 ETNK2 NXPE3 KIRREL3 ST3GAL6 FLCN UHRF1 HOXB6 PDE7A AFF3 ITSN1 CENPF COL21A1 INPP5A FOXP1 AK4 RFX8 CAPN5 FILIP1L SLITRK6 CIBAR1 AFAP1 MOXD1 CD40 MTDH CHI3L1 RBPMS BST1 AGPAT4 TUBB2B ITGA4 GABRQ JMY NDRG1 ABLIM1 TMEM67 MTFR1 VEGFA GABRA3 CDT1 CHST1 YDJC ZNF385D SOCS2 ST8SIA1 PPM1B RDH10 MAMDC2 ENPP4 NDUFAF6 CORO2B SYNGR1 EXOC4 EDEM1 ANXA6 EDN1 CC2D2A RBFOX1 CHFR ARFGEF1 GRIP1 SHARPIN ACIN1 BHLHE41 GRIN2A TMEM47 SORBS1 SLC22A23 ADGRV1 PDGFRA

Column: Table3.xlsx-Sheet1-Unnamed_6
Caption: Click here for additional data file
Genes (222): CYFIP2 TENM4 RNF208 ABCA5 C2orf66 PLAAT1 GLDN TCEA1 NDNF PARP10 EDIL3 ST3GAL4 H2BC17 EIF4E3 STARD4 CASTOR2 TACR1 MTURN WARS1 PSRC1 SNTB1 POGZ CPS1 PRKD2 ANO1 PKIB GINS3 ADAMTS4 HNMT SP110 SERPINB3 SLC13A4 RTL3 LNX1 TMEM68 APOL1 NEK2 PSMB10 SAMD9L EPSTI1 ARHGAP17 TAS2R38 ZNF197 ANK2 KCNH1 CXCL10 SERTAD4 IRF9 CHRDL1 PHF11 TRAK2 DNAJB4 SLC23A2 STAT1 NMI IFIH1 GPHN CAMK4 KIAA1549L ADAR PRKCH OAS3 CDON HERC6 PZP MYDGF RSAD2 DZIP1 MYD88 ABCC2 HERC5 CA12 MREG TAP2 TAP1 SLC7A5 DDX60L DNM3 GBP1 YTHDF3 MAP3K9 PCDHB6 PNPT1 PDCD1LG2 CHGB EPB41L4A PCDH9 BIRC5 LGALS9B SCUBE3 AKR1B15 PCMTD1 CPED1 TRIM22 KRTAP5-8 RBM26 CHRM3 ISG15 GLDC RHOBTB1 NR1H4 NOVA1 PSMB9 SHFL HAPSTR1 IDUA ADAM23 LGALS9 USP18 CERS6 SARM1 PMP2 NALCN COL18A1 STAT5B GLUL IFI35 CADM2 MX2 PARP12 GPR85 STRA6 NLRC5 RAB2A OASL RNF180 THBS3 MVD SPRY1 PML XKR4 VAT1L APOL2 CCNE2 SAG FABP5 OR5AU1 PTTG1 NRIP1 SAMHD1 FAM81B SPDYE2B LYN B3GALNT1 SLC2A12 ANK1 HEPH HEY1 KIAA0040 RASGRP1 CNIH2 GGH THRSP RB1CC1 ATP6V1H HHAT CTSH TMEM171 OR56A4 UBE2L6 ROS1 MARCKSL1 ABCA8 GXYLT2 CDCA3 FST IRF1 ARRDC4 PRR5L CDHR3 DUSP10 CMTM4 CDH12 AKR1B10 IL6 FABP4 MYLK CD24 RAB28 IFITM10 CTSS KITLG CDH6 QRICH2 CSF2RA FBXL7 SPAAR PLPP3 GRPR IFI44 TRIM14 LAP3 TRIM69 ZNFX1 APOL6 SLC39A10 GDPD4 CAMK1D IDO1 TRIM21 RPS6KA3 UBXN2B EIF2AK2 MYO5C IL1B MMP13 INHBA TNFAIP2 STEAP3 COPS5 H1-2 CDH10 TRPM3 ARHGAP42 UBE2S IFIT5 TMEM255A NAA11 SATB1 SLC25A28 ZNF416 FER1L5

Column: Table1.XLSX-Gene_list-Unnamed_6
Caption: Click here for additional data file
Genes (838): MCM4 B3GNT2 COL12A1 TNS3 KIF2C STAP2 RGS9 PBX1 JMY RHOU ADAMTS15 TMTC1 CTSO MEIS3 SYT1 FAXDC2 TCF7L1 CDC45 C1R NRCAM XRCC2 STIL TDG LINGO2 DCP2 PRPS1 PRXL2A TMTC2 CDC6 ORAI2 ARL6IP6 CD79A HLA-C DEPDC7 CTSL KIF26B B9D1 INAFM1 LRRC4 KNTC1 ADAM22 HJURP PRDX4 TCF19 POPDC1 GALNT10 CEP78 CDKN3 RNASET2 NES TOB1 GUCY1B1 SYNGR1 KNL1 RCAN1 FAT3 KPNA2 APCDD1 FARS2 CIBAR1 CFI HMCN1 SAT1 ARK2C ABI3BP BST1 ZFAND1 SPTLC3 FN1 ASAP3 ITGA9 MMS22L ALG10 FIRRM SLC30A1 NUMA1 CDKN1A RCAN2 ESCO2 SETMAR CALCOCO1 GGCT XRCC3 OSER1 ASNS CDK2 PCDHB5 NT5E CPQ RAF1 SUV39H2 H3C13 PLK2 TRAIP DNAJC9 CEP55 PPM1L SMIM13 LIPG ATAD5 CTNNA2 CIP2A ZWINT ANKS1B H1-5 RTL1 FANCI KAT2B MTBP E2F1 MBOAT7 AGT H2BC12 ASPM MAP1A LRP8 KCNB1 NDUFAF6 ABCA13 SUZ12 ACSS3 DLGAP5 CSMD2 FAM111B IGFBP6 SGO1 COBLL1 TOM1 CREBRF EGLN3 MME PPIL6 H1-0 LIN9 SLC25A10 LY6E TPBG DPY19L4 MPZL2 H2AC11 RMDN1 WRNIP1 BUB1B RFC4 HEXA LRRC39 MT1A TFPI PLEKHH2 NT5DC3 RMI1 PARP14 JAGN1 ACSL5 DMPK RAB6B GLMP NR6A1 NME5 ATAD2 TAF4B MYO1D ABCC1 STARD10 EPHX1 ZNF724 TAF5 ITGA6 CLIP3 BID RRP12 SDC3 C6orf141 LIMD1 CTSF KIF20B TRIM36 ADAMTS12 GABARAPL1 PTGFR WDR19 TCN2 CARD16 ZNF250 DPP4 PLA2G6 SNAP25 FAM110B CDCA2 ADAMTS1 ZNF844 CKAP2L KIRREL3 CCNB1 PDGFD VEGFA PRR11 PRKN ZGRF1 RFWD3 KCNE4 ZWILCH ZFP41 ADAMTS4 PNRC1 ZC2HC1A MMP15 CNIH3 ACD NDC80 KIF11 LTBP3 CACHD1 COL6A1 ZNF503 PTK2 TMEM47 MLPH SLC1A3 LAMA4 TXNDC5 IDUA ARG2 ECT2 ETNK2 EMC3 RAP1GAP2 SLF1 ZNF483 TRIP13 RNF175 LAPTM4B SACK1D ABHD3 RPL7 PRKG1 TUBB2B ABTB2 DBNDD1 LHFPL2 OSTF1 REEP1 STOX2 KIF15 CHFR APOL1 CDCA7L PTBP3 GPX8 VIT AKAP6 ANKRD1 ATP2B1 NCOA2 MT2A PDGFRA TIMP3 SPECC1 PPM1N SASS6 MND1 LURAP1L IL7 NCAPG2 H2AC21 DDR2 ZNF76 AK5 EPSTI1 LRRC8B PIP4P2 BFSP1 REEP5 GFUS ATP6V1C1 NDC1 ACYP2 H2AZ1 BRCA1 SIK1 TBX3 JPH1 HAP1 TRIM2 GRIP1 CBX7 ASF1B DDIAS AURKB ROPN1B SYTL2 NEO1 VPS51 BCAT1 ALCAM GPX3 PPP2R2B LYRM4 NR2F1 CDC7 TPX2 IGSF5 CBLB SEMA5A PLP1 TCN1 ALDH3A2 ELOC PRSS35 SQSTM1 TYMS HTRA1 GPAA1 PRRX1 VPS13B PIK3CG IFIT2 FBXO27 LRCH2 BEAN1 PROX1 PAK3 H2AC4 GLCCI1 GRIN2A MCM5 GABRQ RRAGD BMERB1 CDC20 CHN2 B3GLCT TMEM43 PARP12 PPFIBP2 CMTM1 BCAM C20orf96 KLHL24 PRKAA2 CA12 LPXN ZC3H3 UBE2T H2BC21 MTFR2 PARP3 EDARADD PLK1 EDNRB UBE2E2 GINS1 CEP135 CENPN RFC2 UHRF1 MDGA1 NCAPG IFFO2 MAP3K12 OTUD6B DIO2 VEGFC IFNA5 NCR3LG1 ENO4 HMMR DCK WDR17 RAD51AP1 CCDC144A RFC5 IL1RAP SLC16A9 WDR76 STK38L H2BC11 CFAP300 CRBN PLBD2 ARHGAP19 THBS2 BRCA2 H3C15 KDR LPCAT2 MMP14 ENTPD7 MLC1 KIF18A SUV39H1 CNTNAP3 NFKBIA MEGF8 TMEM169 AUNIP H2BC9 RGS10 HIBADH CCDC191 CYB5D2 RRM2 EID3 VRK1 RTKN2 KRTAP2-4 STAU2 SMIM18 DAB2 SLC16A2 RND3 GCNT1 GMNN WFDC12 IL13RA2 SBSN EPHB2 H3C7 CLUL1 SCN4B STEAP1 TMPO RGS17 IMPACT DECR1 MAD2L1 STS CENPE GNAO1 FAP H4C3 GRIA3 RFC3 CASK DCLK1 C1orf159 HAT1 MOCS1 FNDC4 FAM111A FAM227A MT1X ACKR3 CSTA SLC7A5 NEK2 LRP1 CDC25A SOX21 BICC1 MNS1 PLCB4 SYNPO NUDT4 CYB5B CPA6 DYNC1I1 ATG7 POLE2 PHGDH RPA2 ADAMTS16 IRS1 MCM6 PLAAT4 GAS2L3 PARP2 CABCOCO1 CHGB KCNH1 TGM2 SDK1 KRAS TMEM150C SPATA7 SLC1A5 NREP TRIQK VAPA GABRA3 DNAI4 RHOBTB1 GEM CDH4 SOCS2 NUSAP1 STEAP2 USP37 GINS2 TMEM234 DCLRE1B GPM6B H3C2 ZNF730 MERTK MLLT11 C18orf54 CENPM ZCCHC24 DNA2 HOMEZ H2AC13 PLSCR4 SMC2 SGO2 OBP2B EFCAB13 AHNAK SHCBP1 HELLS WDR41 COL5A1 CPNE3 SLC38A11 ARFGEF1 PROS1 FKBP14 CXorf66 CAMK2D PRC1 CENPW FAM13A HROB KIF4A CHAF1A CSRP2 TENT5A PLPP3 PARPBP MAGI2 TNMD DYRK1B FBXL5 TMOD3 C1S TMEM154 MAPK7 NUP205 MID1 ANGPT1 NRP1 TMED3 ADAMTS10 UBE2W CCNE2 CPVL RALGDS LMO3 S100B GPNMB MCM8 FIGN IGF2BP3 SAT2 BRIP1 H4C4 RNGTT PCDHB6 CCL2 PRKCZ SORBS1 TMEM64 MCM3 ARHGEF25 BPHL NTN1 LRMDA RPL30 NABP1 PMEPA1 PSMC3IP TMEM237 DMKN CFAP418 ANXA2R OSBP2 CNTNAP3B LGR5 GPC4 ZNF404 PSD3 SH3GL3 RAD54L AFAP1 GLIPR2 CHI3L1 TRPM3 NOSTRIN RUMY3 PDSS1 ST6GALNAC2 NRN1 GYPC PPAT DAPK1 UQCRB DSN1 STC2 POLA2 ORC1 IMPA1 TK1 SLC27A6 MEIS1 RRM1 CDC25C PRTFDC1 ADAM23 CC2D2A H2AX CTSH H3C8 SATB1 TEX30 ABLIM3 BUB1 ORC6 SPC25 PLAUR NIPAL2 SPAG5 CDCA8 CENPU MATN2 GNB4 MYBL2 NUF2 SUMF1 MPHOSPH6 KIF23 CTNND2 GEMIN8 ABCA1 EZH2 RPA3 CCNA2 CLSPN NCAPH CFB TRIO TNFRSF19 ANXA3 TIAM2 EXO1 CHSY3 SLCO5A1 MT1F CHAF1B DPF1 WDHD1 KIFC1 CERCAM FBXO44 DTNA ADAMTSL1 UBR5 SSPN CHPT1 BCAS3 MCC FYB1 NPL DIAPH3 FEN1 RFX2 GNPDA1 FOXP1 H3C1 NKAIN3 ELF1 NEK11 MICB H2AC8 SYNPO2 MFSD2A CDK1 MT1G FMN1 HSD17B14 FYTTD1 TRAF1 RAPH1 MT1M PNPLA2 ZNF512 TSHZ3 CHST9 BLM RUFY3 SALL1 RFX8 GLDN SELENOP DTL DEPDC1 TRNT1 FBXO5 TTK RASA4 TMEM200A FAM107B CEP128 E2F8 CP BTD CCDC30 SLIT2 CKS1B CCND3 PSAT1 POLD3 KIF14 LYNX1 C5orf34 HAS2 KAZN MLKL SH3BP4 CYB5R2 PBK HOXD4 CENPI VEPH1 RUMY1 LDB2 CABLES1 ENPP4 H2BC18 CHI3L2 H2BC3 SKA1 IRS2 TNIK SACK1A LACTB2 SORCS2 RBL1 RUMY2 NEDD1 CSE1L MIS18A SFRP1 BHLHE41 ZNF184 RUMY4 BTG3 JMJD8 MASTL CEP152 ITPR1 HLA-E C1orf94 FBXL7 CTSB RRM2B SNX16 FZD6 CD68 PLK4 EYA2 CFAP20 H2BC13 THOC3 SYNJ2 YPEL3 E2F7 CCNB2 INSIG1 SPAG17 SERTAD4 LPAR4 CRIP2 FOXO1 CKLF-CMTM1 CYP4V2 NEXN C4orf46 ID2 MTF2 MELK MCOLN2 PRIM2 MTHFD2 ZBTB10 COX6C STARD5 VCPIP1 AFF3 TMEM205 TBL1X FOXG1 HSD17B3 VIRMA MAGT1 NDRG1 PCNA COLGALT2 MAPK10 MKI67 BGN CFAP53 MTDH REEP2 CASP1 JPT1 CDC42EP4 ANLN H6PD MROH1 ENPP1 XKR3 CHEK1 POLQ TIPIN MT1H TEX38 CITED1 LMNB1 DLX5 TACC3 SERPINA1 PCDH9 TSPAN2 MRC2 MRE11 HAS3 CENPK SHISA2 HLA-B ITGA7 GSN SLC33A2 TOP2A TPP1 AURKA PRIM1 NEK10 ATP13A3
